Source: Rummagene, which extracts columns of genes from supplementary tables. Genes are given as human symbols even where the study used another organism, and not in the table's order.

Genes (8): GLRA2, TCEANC, TRAPPC2, GEMIN8, RAB9A, EGFL6, OFD1, GPM6B
Column: 13072_2021_386_MOESM6_ESM.xlsx-Sheet1-Unnamed_0; 13072_2021_386_MOESM6_ESM.xlsx-Sheet1-Unnamed_1
Caption: and horse but not in human, gorilla, mouse, cow, sheep, goat or pig (Fig. **6**)  Additional file 6: Table S5. The number of predicted CTCF binding sites between genes in a discordant region

Genes (782): RBMX, SH2D1A, MAGIX, GNL3L, RNF113A, ZNF41, HPRT1, FAM9A, RHOXF2B, PLP1, PABPC1L2B, AIFM1, PQBP1, CTAG1A, TSR2, CMC4, BGN, XPNPEP2, ITIH6, ARSD, YIPF6, XG, WDR45, BCORL1, RAB9B, CCNB3, RAP2C, FUNDC1, SPIN2A, MAGEA9, OPHN1, HEPH, BMX, DGKK, VCX, ZNF449, ESX1, ARHGAP6, MTMR8, SLC9A6, RPS4X, UBL4A, ZNF182, PHF8, CT83, CSTF2, SLC9A7, GAGE12B, USP9X, GEMIN8, SYTL4, CENPVL1, AP1S2, GAGE2C, RBMXL3, CASK, H2BW2, OCRL, SLC6A8, GUCY2F, GYG2, MAGEA4, FGF13, FAM50A, DENND10, ZDHHC9, UBE2NL, MED14, BEX3, ZNF674, CXorf49, SPANXN1, RBMX2, PIN4, CLCN4, NYX, NUDT10, CHST7, KLHL15, INTS6L, COL4A5, SAGE1, NONO, ZFX, PLCXD1, RTL4, NAP1L3, PLXNA3, PPP2R3B, OTUD5, SRPX, CHM, KIAA1210, WDR13, GPR82, ALG13, ZNF185, CNKSR2, TCEAL8, PLAC1, CD40LG, TMSB4X, CXorf51B, PABIR2, PAGE3, KRABD4, SATL1, TCEAL7, GAGE12F, NKAP, DKC1, MCF2, ZNF275, OGT, RAI2, SYTL5, HSFX1, ARHGAP36, IL13RA1, ENOX2, SMIM9, ALAS2, GPR143, USP26, KIF4A, ADGRG4, EGFL6, L1CAM, UBQLN2, GABRQ, MAGEA2, ARAF, GPR50, TMEM255A, PRKX, MAGEB2, MAGEA12, CCNQ, SNX12, CLDN2, PHKA2, CCDC160, CT45A5, UPF3B, ZIC3, PSMD10, PNPLA4, UTP14A, VAMP7, GAGE10, MAGEA9B, MORC4, ZNF75D, PPP4R3C, KLHL13, PDHA1, ATP2B3, KCNE5, CDKL5, RTL8A, F8, VGLL1, RTL5, POLA1, ATP7A, NXF2, PDZD4, AWAT2, FAM156A, KDM5C, MAGEB1, SMC1A, STS, PCDH11X, TRO, UBA1, NXF2B, P2RY8, TREX2, RPL36A-HNRNPH2, TCEANC, CLTRN, MAGT1, SLC6A14, TIMM17B, SAT1, SSR4, PGRMC1, CYLC1, SYP, MAGEB6, ARMCX2, ZC4H2, TSPAN6, GABRE, TGIF2LX, MAGEB16, SSX4B, PPEF1, DCX, SLITRK4, MAP7D2, NSDHL, HSD17B10, MAGEA6, MID1, CENPI, TBL1X, CT45A2, SPANXA1, FAAH2, FRMPD4, SUPT20HL2, EFHC2, TCEAL4, RBM10, NDUFA1, DDX53, LAMP2, MORF4L2, RBM3, DRP2, GAGE1, CT47B1, GAGE2D, RTL8B, MAGEC3, PRR32, EIF1AX, DMRTC1B, CFAP47, PRRG1, MAGED4, CXCR3, GDI1, VCX3B, HDAC6, MAGEB18, NLGN4Y, CACNA1F, MAGEA3, TMEM164, ATP1B4, SERTM2, PABIR3, GCNA, SRPK3, PAK3, TMEM35A, GAGE7, H2BW1, PGK1, FAM156B, CT47A6, ARMCX5-GPRASP2, PPP1R3F, GAGE13, SLC7A3, ZNF157, IL13RA2, CXorf66, CT45A6, USP11, ARMCX5, CHRDL1, SPANXN5, IGSF1, AMOT, LUZP4, TXLNG, NAA10, GPKOW, IL9R, HCCS, RADX, EBP, MAGEE2, MECP2, PDK3, PWWP3B, YY2, KCND1, RENBP, PABPC1L2A, PNCK, ARSH, RIPPLY1, ZXDB, DLG3, PNMA5, PIGA, SSX1, GPR34, PFKFB1, HTR2C, AR, ACSL4, IRAK1, ACTRT1, CAPN6, APOO, CD99, SSX5, SHROOM2, XIAP, IKBKG, CUL4B, CETN2, GPR101, GPR174, XAGE3, FGD1, FAM9C, HTATSF1, ZNF711, GAGE12J, IL3RA, LDOC1, CBLL2, FAM133A, VMA21, IRS4, HAUS7, RHOXF1, CTAG2, PNMA3, IL1RAPL1, SOWAHD, EFNB1, CT55, IDH3G, JADE3, TKTL1, THOC2, DYNLT3, SMIM10, CNGA2, SPANXN3, ZCCHC18, TIMM8A, EDA, DNASE1L1, TFDP3, FAM47B, LANCL3, FATE1, DUSP21, CT47A7, VSIG4, BCOR, STK26, PRICKLE3, MMGT1, RNF128, ANOS1, UPRT, LRCH2, AMELX, SPIN2B, ARSL, TRAPPC2, PRDX4, LPAR4, SMPX, BRS3, XKRX, FAM47C, USP27X, BRCC3, HMGN5, SPRY3, CXorf38, FMR1, ZBED1, STAG2, MAOB, NEXMIF, IDS, SLC38A5, MAGEH1, GRPR, TCEAL1, SLC25A43, ZXDA, ZBTB33, CXorf58, DMD, MAP3K15, PIM2, H2AB3, TCEAL5, BCLAF3, CFP, RPL10, GRIPAP1, GPC4, EOLA1, CLCN5, CCDC120, TASL, HDAC8, TMEM31, MAGEA11, TMEM187, PBDC1, SLITRK2, NXF3, AFF2, CXorf65, SRPX2, GK, NLGN4X, MAGED4B, CT47A11, SPIN3, PAGE5, MCTS1, IGBP1, H2AP, FTSJ1, MID2, SPANXB1, SERPINA7, TEX13A, RAB9A, CITED1, SSX7, TSPYL2, BEX2, ASB11, EIF2S3, FAM9B, POU3F4, NR0B1, PORCN, ARHGEF9, SMS, KLF8, TMEM185A, FMR1NB, RPS6KA6, MAGEA10, CTPS2, IQSEC2, GAGE12E, RPS6KA3, VCX2, MOSPD2, REPS2, FRMD7, RBM41, SLC25A53, GJB1, VBP1, HSFX2, MAGED1, FUNDC2, AKAP17A, MAOA, CYSLTR1, PCSK1N, MTCP1, PAGE2, RPA4, H2AB2, FLNA, PLS3, TCEAL3, ARHGAP4, PUDP, HUWE1, STEEP1, CHIC1, DDX3X, NOX1, WWC3, KDM6A, SLC16A2, DGAT2L6, OTUD6A, GABRA3, GSPT2, ATXN3L, MAGEA8, NUDT11, OPN1LW, AWAT1, SYN1, FAM3A, FAM199X, RPL39, TIMP1, LONRF3, VCF2, GAGE8, NLGN3, MAGEA1, TMSB15A, TRPC5, SYAP1, FHL1, PAGE1, GAGE12I, GPRASP2, HCFC1, XAGE2, NKRF, RAB40A, RGN, RPGR, PHKA1, PPP1R2C, SLC25A14, DCAF12L1, SCML2, HNRNPH2, SHROOM4, TNMD, TSPAN7, PJA1, GTPBP6, SH3BGRL, RAB39B, OPN1MW, APLN, SASH3, TBC1D8B, FGF16, BEX5, SLC10A3, ARMCX3, GPRASP1, TBC1D25, MAP7D3, ARR3, SMARCA1, ERCC6L, PLP2, SSX3, SOX3, MAGEC2, VEGFD, MSN, XAGE1B, PLXNB3, MAGED2, MBTPS2, TAF9B, IL1RAPL2, TCEAL9, GPC3, AGTR2, PGAM4, WNK3, HS6ST2, ZMAT1, ACE2, TLR8, TEX28, ATRX, LHFPL1, PHEX, CT45A3, SSX2, PIR, ATP6AP2, ARX, DCAF12L2, ARHGEF6, DMRTC1, LAGE3, COX7B, MXRA5, RTL8C, RAB33A, CA5B, ASB9, ASB12, ZC3H12B, BEND2, RAB41, FANCB, ERAS, BTK, PRRG3, ATP11C, SH3KBP1, TMSB15B, APEX2, GLRA2, SLC35A2, UBE2A, GAGE2B, CDX4, SPACA5, LAS1L, TCEAL6, MAMLD1, CSF2RA, TRMT2B, AMER1, MBNL3, IL2RG, GAGE4, CD99L2, MTM1, ZNF630, CSAG3, NXT2, APOOL, SPIN4, NRK, ZNF81, WASHC1, CT45A1, OFD1, ARSF, SCML1, RAB40AL, AKAP4, TEX13B, BMP15, MID1IP1, ELK1, DIPK2B, OR13H1, TMLHE, WAS, ACOT9, BRWD3, NHSL2, S100G, CT47A1, TAB3, RBBP7, GLA, ZRSR2, MED12, STARD8, BEX4, CPXCR1, TAF1, RRAGB, MAGEC1, NUP62CL, MAGEE1, NDP, ABCB7, PNMA6A, CYBB, CSAG1, SSX4, ARMCX6, FOXP3, FAM47A, CRIPTO3, KLHL34, RP2, TMEM47, VCX3A, CCDC22, GPR119, PTCHD1, MSL3, SPANXC, TEX11, RPL9, EDA2R, MPP1, PASD1, MAGEB10, P2RY10, MTMR1, NALF2, ZFP92, SHOX, TENM1, BEX1, ZCCHC12, F9, TAF7L, PRAF2, ARMCX1, DCAF8L2, DOCK11, GAGE12D, XK, ZMYM3, NAP1L2, RPL36A, SPANXN4, AMMECR1, TCEAL2, DNAAF6, WDR44, DACH2, ITM2A, P2RY4, ELF4, FOXO4, PDZD11, ASMT, GPM6B, MAGEB4, ZNF280C, ARMCX4, DCAF8L1, MAGEB3, PHF6, TSC22D3, DIAPH2, RTL9, DHRSX, GATA1, SPANXN2, ATP6AP1, AKAP14, MOSPD1, GAGE2E, TLR7, NDUFB11, PAGE2B, FTHL17, ZDHHC15, GAB3, TBX22, UXT, ADGRG2, GDPD2, CRLF2, COL4A6, ARL13A, F8A3, SLC25A5, KLHL4, USP51, PCDH19, RTL3, CDK16, HMGB3, XAGE5, TFE3, PAGE4, C1GALT1C1, GLOD5, GAGE2A, OTC, EOLA2, RLIM, VSIG1, AVPR2, SUV39H1, FAM120C, GPR173, CSAG2, PCYT1B, PABPC5, ITGB1BP2, G6PD, TENT5D, SLC25A6, FOXR2, RHOXF2, ABCD1, PRPS2, GRIA3, BCAP31, RS1, ZCCHC13, DUSP9, GLUD2, NHS, CLIC2, PRPS1, POF1B, GPRASP3, ASMTL, RIBC1, EMD, LOC100533997, ATG4A, HDX
Column: 13072_2021_386_MOESM3_ESM.xlsx-Human_XiXaExpression-Unnamed_0
Caption: 662 genes subject to XCI and 10 genes variably escaping from XCI (Additional file **3**)  Additional file 3: Table S2. Individual XCI status calls per dataset. Each sheet is a separate dataset analyzed

Genes (389): FLNA, AKAP17A, PAK3, MTMR8, SYAP1, SLC25A53, FOXO4, PLXNA3, UBQLN2, TAF1, RPS4X, ZDHHC15, MID2, PIM2, UBL4A, DKC1, MSN, ZNF275, RBM41, SPIN3, USP11, ZNF630, NUDT10, ATP7A, CLCN5, CD99L2, WDR13, TCEAL1, TSC22D3, IGBP1, TMEM255A, TAF9B, THOC2, BRWD3, SYTL4, FMR1NB, DCAF12L1, RTL8A, DCAF12L2, WDR45, ZNF75D, ARSD, XK, LAGE3, ZRSR2, REPS2, PNMA5, ACOT9, SYN1, GPRASP3, CSTF2, ATP6AP2, MECP2, MPC1L, ARHGAP36, TMEM164, AMOT, MTM1, IL13RA1, TMSB15B, ZCCHC12, RBMX2, SMIM10L2B, LONRF3, SPIN2A, RBM3, CCDC22, CHRDL1, MAGEE1, PLCXD1, MSL3, FAM47A, USP9X, POLA1, CT47A7, MAP7D3, APLN, TXLNG, FAM156A, RAB39B, SRPX, MAGED1, SLC25A14, DDX3X, PHF6, BEX3, SMIM10, WNK3, MAP7D2, MBTPS2, DACH2, PRRG3, ASMTL, CENPI, KLHL13, KIAA1210, TMSB4X, RPL39, SUPT20HL1, UBA1, FAM9A, FAM50A, TCEAL6, CLCN4, GSPT2, PDK3, PRRG1, PHF8, VCF2, TAF7L, KCNE5, HUWE1, CUL4B, FUNDC2, NXT2, FTHL17, GPC4, GJB1, DLG3, SMS, EDA, BCOR, EFNB1, ALG13, TCEANC, EFHC2, LANCL3, TAB3, LAS1L, GEMIN8, TFE3, AMMECR1, STK26, FAM47B, MAGEA6, MAGED2, L1CAM, ZDHHC9, ARX, MID1, FRMPD4, MXRA5, RBMXL3, SHOX, VBP1, DUSP9, FAM120C, TBC1D25, SLC25A6, PNCK, CCDC160, MAGIX, MAP3K15, SOX3, PDHA1, DOCK11, PRAF2, FHL1, POU3F4, PLP2, KDM6A, ZCCHC18, MED12, CITED1, ARAF, EGFL6, CDKL5, TSPAN6, RHOXF1, PNMA6E, SMARCA1, WDR44, JADE3, ZNF81, ZNF280C, MAGEA3, TSPAN7, FGF16, ELK1, RGN, TBL1X, ZMYM3, TSPYL2, ZCCHC13, TCEAL3, PRKX, FAM3A, PRICKLE3, TIMM8A, RPGR, STARD8, RPS6KA6, ARHGAP4, OCRL, HMGB3, PGRMC1, SLC16A2, NALF2, RP2, KLHL15, MAGEB1, ATRX, PRPS2, NHS, TREX2, SCML2, SAT1, TMSB15A, GABRQ, TCEAL2, SPIN4, SLC7A3, CASK, P2RY8, CT47A6, EBP, DMD, RLIM, ESX1, MAMLD1, ERAS, FAM199X, NAA10, H2BW1, ARMCX4, GABRE, AIFM1, MBNL3, GK, CA5B, ADGRG2, CNKSR2, KDM5C, PPP1R3F, VAMP7, SUPT20HL2, KLF8, EIF2S3, TEX13C, PHKA1, SLC9A7, UTP14A, NR0B1, ADGRG4, GPRASP1, SH3KBP1, UPF3B, HTATSF1, MAOA, GAGE1, PPP1R2C, PNMA6A, IDS, SUV39H1, SLC10A3, PRPS1, ZIC3, TMEM185A, DUSP21, TRMT2B, FTSJ1, GPR101, HAUS7, NKAP, OTUD5, MOSPD1, SLITRK4, RBBP7, MAOB, SHROOM2, BEX2, SLC6A8, YIPF6, CD99, PCDH19, RTL5, GLUD2, IQSEC2, KLHL34, GPC3, PCSK1N, MMGT1, CDK16, ASMT, ZNF711, PDZD4, NEXMIF, RAB9A, CDX4, ZMAT1, OGT, FGF13, AR, HTR2C, KRABD4, GYG2, GPR143, LRCH2, HSD17B10, PNMA3, ZC4H2, NONO, KANTR, TMEM47, RAB40AL, GPR50, DGKK, MTMR1, ERCC6L, HPRT1, SRPK3, ARHGAP6, HCCS, OPHN1, WWC3, H2BW2, RAI2, BEND2, AFF2, NRK, ZXDB, MAGT1, IL1RAPL2, SOWAHD, SPIN2B, MORC4, BEX1, SLC9A6, RTL8C, XIAP, SMIM10L2A, AMER1, SLITRK2, GCNA, PPP2R3B, HDAC6, UBE2A, DYNLT3, CT47B1, C1GALT1C1, BEX4, AP1S2, ZBTB33, DIAPH2, GAB3, NUDT11, FGD1, GPKOW, GPM6B, ARHGEF6, VMA21, ZNF185, CHST7, LDOC1, MPP1, ZXDA, EMD, SHROOM4, PIGA, RNF128, YY2, PGK1, RTL8B, NHSL2, SLC25A43, FAM47C, CTPS2, XKRX, ACSL4, GDI1, ARHGEF9, CCDC120, OTUD6A, PTCHD1, PNPLA4, PRDX4, RAB33A, ENOX2, NKRF, GRIA3, GNL3L, PHKA2, SLC35A2, SCML1, RPS6KA3, KCND1, ANOS1, USP51, ELF4
Column: 13072_2021_386_MOESM3_ESM.xlsx-Human_WGBS-Unnamed_3

Genes (392): TMEM47, CHST7, CCDC120, PPP2R3B, ZNF41, MMGT1, CENPVL1, LONRF3, HUWE1, ZDHHC9, SCML1, FRMPD4, ZNF75D, USP27X, ZNF185, CCDC160, KCND1, GJB1, FGF13, MAP7D2, DUSP21, SMS, PGK1, SLC9A7, ARAF, CHIC1, GABRQ, PNCK, NUP62CL, CUL4B, RBM41, SOX3, YY2, PABPC1L2B, WDR13, TAF9B, PRRG1, NALF2, TCEAL3, EGFL6, FAM47A, TRMT2B, FLNA, RNF128, TREX2, PDHA1, ENOX2, P2RY8, REPS2, OCRL, ARHGAP36, ARSD, TSPAN7, VCF2, NKAP, RPS6KA6, MBTPS2, RPL39, PCDH19, CD99L2, VMA21, PHF8, RLIM, MAGEB1, WDR45, SLC10A3, GPR101, UPF3B, ZIC3, OTUD6A, CA5B, CD99, BEX4, SYAP1, SLC25A14, USP51, RBMX2, MORC4, GPR143, ZC4H2, ZCCHC12, TCEANC, GAB3, CDX4, PRAF2, RPS4X, UTP14A, TENT5D, GDI1, GABRE, TCEAL6, TFE3, RP2, PPP1R2C, SYP, CSTF2, SRPK3, MID1, EIF2S3, APLN, HAUS7, BCOR, ZCCHC18, TAF1, GTPBP6, AMOT, IL1RAPL2, ASMT, YIPF6, RAB40AL, NXT2, FAM199X, MAGEE1, MAGT1, ZRSR2, MAP3K15, IDS, GK, TMSB4X, OPHN1, FTHL17, FOXO4, RAB33A, EMD, MAGEA6, CASK, EBP, SLC7A3, SHROOM4, RAB39B, IL13RA1, FGD1, SLC25A6, PLP2, AFF2, PRPS1, KDM5C, PCSK1N, HCCS, PORCN, SPIN3, WWC3, PNMA5, VBP1, SLC6A8, H2BW2, NAA10, MED12, PRICKLE3, DKC1, PNPLA4, SPIN4, USP9X, TMEM164, GEMIN8, SLC9A6, RPGR, XK, NUDT11, CTPS2, PTCHD1, SLITRK4, MORF4L2, SLC25A43, BEX2, ERCC6L, ZBTB33, TSPYL2, DYNLT3, PPP1R3F, LAS1L, FAM47B, CLCN4, MSN, CENPI, LDOC1, FAM3A, PLCXD1, SOWAHD, CHRDL1, MTM1, CT47A7, MED14, CT47B1, ARHGAP6, LAGE3, SYN1, FAM9A, ANOS1, TMSB15A, PNMA3, RAI2, HMGB3, AP1S2, SYTL4, MAGEA3, MAGED1, ASMTL, MECP2, FAM50A, PAK3, SPIN2B, DLG3, POLA1, NKRF, SLC16A2, SPIN2A, TSPAN6, USP11, MAGED2, MAOA, AR, SCML2, ELF4, KLHL34, EFHC2, AKAP17A, FUNDC2, ZNF81, IQSEC2, CLCN5, C1GALT1C1, ERAS, MSL3, SH3KBP1, XIAP, TAF7L, UBL4A, ZXDA, RAP2C, LRCH2, ALG13, AMER1, SRPX, PIM2, RPS6KA3, FTSJ1, TSC22D3, DUSP9, RAB9A, BEX1, PNMA6A, GAGE1, PRPS2, KLHL15, WDR44, ZNF275, PDK3, PGRMC1, TBL1X, EIF1AX, EDA, GPC3, DCAF12L2, ELK1, NHS, ZNF280C, TXLNG, ATRX, ZXDB, KIAA1210, VAMP7, BRWD3, MBNL3, THOC2, TAB3, BEND2, KLHL13, MPP1, CCDC22, GPKOW, AMMECR1, IGBP1, ZFX, NONO, XKRX, MAGIX, MTMR8, ACSL4, ESX1, CDK16, GNL3L, FAM47C, CT47A6, KLF8, PABPC5, FAM156A, MOSPD1, CITED1, TIMM8A, UBQLN2, UBE2A, TCEAL2, ZNF630, NLGN4X, MAOB, PRKX, STARD8, APOO, TMSB15B, OGT, RHOXF1, POU3F4, PHF6, KDM6A, ATP6AP1, DOCK11, HDAC6, ZNF711, GPR50, RBM3, MID2, ZDHHC15, GLUD2, GYG2, GPRASP3, WNK3, RBBP7, NHSL2, HPRT1, OTUD5, DMD, SLC35A2, HSD17B10, ZNF674, TCEAL1, DACH2, RBMXL3, PRDX4, GRIA3, HTATSF1, LANCL3, RGN, PIGA, FHL1, IRS4, DGKK, DDX3X, GSPT2, ARMCX4, FAM120C, PLS3, MTMR1, ARHGAP4, DCAF12L1, ZMYM3, SLITRK2, PABPC1L2A, NUDT10, MAMLD1, AIFM1, UXT, ATP6AP2, L1CAM, PHKA2, HTR2C, PDZD4, ATP7A, FMR1NB, PLXNA3, MXRA5, ARX, FGF16, TBC1D25, STAG2, NR0B1, DIAPH2, GPM6B, ARHGEF9, CCNQ, SUV39H1, ZCCHC13, SHROOM2, PHKA1, UBA1, NRK, EFNB1, GPC4, SAT1, TMEM185A, GPRASP1, TRPC5, MAP7D3, CNKSR2, SHOX, CDKL5, ACOT9, H2BW1, SMARCA1, ZMAT1, ARHGEF6, PRRG3
Column: 13072_2021_386_MOESM3_ESM.xlsx-Human_WGBS-Unnamed_4

Genes (125): AMMECR1, PRPS2, GPRASP1, PIM2, KDM6A, TXLNG, ZNF41, ZNF185, GPKOW, PHF8, TFE3, AMOT, MAGEE1, AIFM1, UBA1, HPRT1, WDR45, ZNF75D, DIAPH2, PRDX4, PNPLA4, STAG2, HCCS, SUV39H1, ZFX, TIMM8A, ZNF280C, ALG13, PHF6, NKRF, CLCN5, USP9X, ZRSR2, VCF2, FAM199X, ZBTB33, ZNF275, MOSPD1, TCEAL1, C1GALT1C1, UPF3B, MSL3, BCOR, ARHGEF9, MED14, ZDHHC9, PPP1R3F, CXorf38, UBL4A, ELF4, ACSL4, SLC25A53, TAB3, ARHGAP4, AMER1, RPS6KA3, EIF1AX, SLC25A43, TCEANC, CUL4B, SLC9A7, FAM3A, USP51, MTM1, EBP, RAP2C, PDHA1, LAGE3, TMEM164, MTMR8, HUWE1, MECP2, PRPS1, PORCN, IGBP1, THOC2, EMD, RPS4X, ZNF81, CCNQ, FLNA, PRAF2, WDR13, SMS, PIGA, SPIN4, SNX12, MAGED2, LAS1L, DKC1, RBBP7, USP11, KDM5C, MORF4L2, MBTPS2, GEMIN8, TRMT2B, ACOT9, RBM3, RPGR, SYP, SCML1, WDR44, MAP7D3, HDAC6, BRWD3, EIF2S3, CDK16, INTS6L, RLIM, SLC10A3, HAUS7, PUDP, UBE2A, RPL36A, ARAF, RTL8A, DOCK11, PHKA2, TSC22D3, CDKL5, ARMCX5, CSTF2, DDX3X, GK
Column: 13072_2021_386_MOESM3_ESM.xlsx-Human_450k-gene; 13072_2021_386_MOESM3_ESM.xlsx-Human_450k-humanGene; 13072_2021_386_MOESM3_ESM.xlsx-Chimp_450k-gene; 13072_2021_386_MOESM3_ESM.xlsx-Chimp_450k-humanGene; 13072_2021_386_MOESM3_ESM.xlsx-Bonobo-gene; and 5 more

Genes (320): KLF8, MAGEC1, SYAP1, USP11, WDR13, RP2, SLC9A7, OTUD6A, LRCH2, RGN, ARMCX2, ARHGEF6, DGKK, ARHGEF9, XKRX, MID2, FAM47C, CASK, DCAF12L2, SHOX, RBBP7, ELK1, SPIN4, UPF3B, TSPYL2, FRMPD4, GPKOW, NXT2, AR, SPIN3, PTCHD1, ARMCX5, SCML2, PAK3, MBTPS2, USP9X, DOCK11, PLP2, PPEF1, RPS6KA3, MBNL3, ANOS1, RBM41, FAM47B, ALG13, PDHA1, RPL36A, SLC25A43, SLC7A3, KCNE5, RTL8A, CLCN4, TEX13C, MXRA5, GPR50, GSPT2, KDM6A, TMEM47, BCORL1, SLC9A6, MAGT1, NHS, TRMT2B, LANCL3, EDA, BEX1, PRKX, MAP7D3, EFHC2, MSL3, MAOB, NLGN4X, ZFX, GPM6B, FGD1, PRAF2, PGRMC1, MOSPD1, POLA1, TCEAL3, CSTF2, TMEM255A, TMEM185A, ZMAT1, TAF1, HTR2C, NR0B1, SCML1, POU3F4, CDX4, CHRDL1, HTATSF1, IL13RA1, CDK16, SLC25A14, SHROOM2, PRDX4, MAGIX, RTL5, FMR1, WDR44, CTPS2, TSPAN7, TENM1, ZNF81, PRICKLE3, FAM199X, PRPS1, YIPF6, MORC4, MTMR1, ESX1, SYTL5, ERAS, P2RY8, SYP, AP1S2, GK, CUL4B, FAM156B, CENPI, BEX4, FMR1NB, SLITRK4, OPHN1, TCEAL1, MED12, RAI2, ARHGAP6, XK, ZC4H2, RRAGB, VMA21, HDAC6, ARMCX4, NRK, WNK3, CT47B1, TAB3, TMSB4X, MPC1L, PHF8, ZIC3, KDM5C, TXLNG, SRPX, CHIC1, HUWE1, FAM47A, CHST7, BCOR, NEXMIF, KLHL34, PDK3, CCDC160, PRRG1, SOX3, FGF13, ARX, ZNF182, ZXDA, C1GALT1C1, DUSP21, RPS6KA6, HMGB3, LAS1L, DIAPH2, BEX2, NHSL2, TRPC5, ATP6AP2, EFNB1, FTSJ1, BCLAF3, GLUD2, GRIA3, MCF2, PCDH19, MAGEB1, NALF2, RPGR, IDS, SMIM10, SUV39H1, BEX3, JADE3, ARHGAP36, PIR, XIAP, UTP14A, MAMLD1, THOC2, AIFM1, GPR143, DYNLT3, REPS2, SUPT20HL2, ARMCX1, MORF4L2, KCND1, GPC3, EBP, EIF1AX, STARD8, GABRE, MAGED4, ATP11C, DACH2, CCDC120, LDOC1, TMSB15A, YY2, MTM1, INTS6L, ENOX2, SNX12, ARAF, GPRASP3, MAGEB10, UBQLN2, ZCCHC12, MAGEA4, TSPAN6, RNF128, TFE3, ELF4, KLHL15, EIF2S3, GYG2, EGFL6, AKAP17A, PLCXD1, LAMP2, NKRF, ERCC6L, KRABD4, RTL8B, TMEM164, CA5B, FGF16, MAOA, FHL1, RPL39, RBMXL3, ASMTL, RBMX2, DCAF12L1, PRPS2, RAB33A, PCYT1B, PGK1, LONRF3, TAF9B, FTHL17, TCEAL2, GEMIN8, ADGRG4, SLC25A5, DLG3, MAP7D2, KLHL13, PHKA1, CLCN5, NAP1L2, TSC22D3, BRWD3, NKAP, UBA1, PPP1R3F, TBL1X, PIGA, HPRT1, VCF2, IQSEC2, SHROOM4, IRS4, ZNF280C, ARSD, PNPLA4, ZRSR2, TBC1D25, AMMECR1, UXT, CNKSR2, IGBP1, ZDHHC9, GPR101, PHKA2, CDKL5, MSN, TCEAL6, PCSK1N, OCRL, UBE2A, RPS4X, SLC16A2, APLN, PABPC5, SYN1, BEND2, GCNA, SLITRK2, GPRASP1, WWC3, PHF6, ZBTB33, OFD1, RLIM, SMARCA1, FAM120C, PABPC1L2A, AFF2, DMD, HSD17B10, CD99L2, OGT, ATP7A, GPC4, MMGT1, SYTL4
Column: 13072_2021_386_MOESM3_ESM.xlsx-Chimp_WGBS-Unnamed_3

Genes (333): UXT, SRPX, LAS1L, PIR, APOO, NHS, UBQLN2, SHROOM2, FMR1NB, STS, GPR101, CA5B, KLF8, BCOR, RBMX2, HSD17B10, GPC4, PGRMC1, ZNF674, NXT2, RLIM, AFF2, AMMECR1, MAGEB10, DOCK11, MSL3, WDR45, PRDX4, RPS6KA3, RPS6KA6, LDOC1, EIF1AX, CHRDL1, UBE2A, CHIC1, PCYT1B, MED12, RAI2, IDS, PLP2, HPRT1, SLC9A6, UBA1, WDR44, XIAP, ARMCX5, SLITRK4, ARHGAP6, LANCL3, PHKA1, SLC7A3, NHSL2, HS6ST2, TMSB15A, RPL36A, GPM6B, SCML2, CT47B1, NLGN4X, YY2, ANOS1, MAGEC1, REPS2, PTCHD1, VCF2, TBC1D25, ARAF, MAGED4, CDKL5, XK, GTPBP6, EIF2S3, MID2, PDHA1, FGF13, PRPS2, PORCN, LRCH2, DGKK, OTUD6A, DRP2, PNPLA4, ZBTB33, TSC22D3, PHF8, GLUD2, SUV39H1, MAMLD1, ZXDA, SYP, ZIC3, ELK1, SOX3, DLG3, ATP11C, KDM6A, GPRASP3, ARHGAP36, LONRF3, GABRE, DACH2, GRIA3, PIGA, ERAS, RPGR, DCAF12L2, EBP, DCAF12L1, ZC4H2, HUWE1, GPR143, KDM5C, MXRA5, OFD1, XKRX, ZFX, TRMT2B, CDX4, SLC25A43, VMA21, STAG2, UTP14A, NAP1L2, FTHL17, C1GALT1C1, PHF6, FAM199X, ARX, CUL4B, DUSP21, AP1S2, AIFM1, KLHL13, CLCN5, MAGEA4, TFE3, EFHC2, CSTF2, ZCCHC18, TBL1X, TAF1, USP9X, RAP2C, FAM47C, MBTPS2, YIPF6, RBM3, CNKSR2, GK, SPIN4, ZRSR2, PCSK1N, FGF16, PABPC1L2A, PDK3, SLC16A2, SCML1, MBNL3, CD99L2, PGK1, HDAC6, MORF4L2, USP27X, PPP1R3F, TSPYL2, PRKX, TMEM164, TAF9B, ZMAT1, PCDH19, CTPS2, UPF3B, BEND2, POU3F4, TMSB4X, KCND1, SYAP1, SAT1, TMEM47, AKAP17A, GPRASP1, TCEAL1, ZNF182, GPC3, BEX2, SLC25A6, ALG13, RBMX, CCDC22, MORC4, BEX1, ZDHHC15, FAM156B, PLCXD1, PRICKLE3, FRMPD4, PRRG1, OGT, DDX3X, RBMXL3, SHROOM4, GSPT2, SLC9A7, WWC3, ARMCX4, SNX12, MTMR1, GNL3L, ZCCHC12, ATP6AP2, PABPC5, TCEAL2, FHL1, TCEAL6, EDA, CASK, HMGB3, DIAPH2, IQSEC2, PRPS1, OPHN1, FAM47B, ARSD, ZNF711, CDK16, GYG2, GEMIN8, SYN1, RAB33A, IGBP1, RPS4X, MTM1, GPKOW, MED14, PHKA2, NKRF, KLHL15, NR0B1, TRPC5, SLC25A14, HCCS, MAGEB1, GPR50, ARHGEF6, TAB3, ARMCX1, AMOT, MAP7D2, NRK, IRS4, PPEF1, FTSJ1, MOSPD1, LAMP2, RP2, RGN, TMEM185A, SLC25A5, CENPI, CCDC160, MCF2, FMR1, ZNF81, CCDC120, CITED1, HTATSF1, WDR13, RBM41, ARHGEF9, SYTL5, FAM47A, ATP7A, MMGT1, USP11, EFNB1, FAM120C, SHOX, DMD, WNK3, NKAP, EGFL6, NUP62CL, TSPAN6, MAGIX, MAP7D3, IL13RA1, APLN, CLCN4, BCORL1, PRAF2, PCDH11X, TCEANC, MSN, MAGT1, ZNF280C, PLS3, SYTL4, P2RY8, SMARCA1, TXLNG, FGD1, TCEAL3, SLITRK2, POLA1, PAK3, MAOA, AR, DYNLT3, RPL39, HTR2C, AMER1, SPIN3, ERCC6L, OCRL, CHST7, ARMCX2, RNF128, THOC2, ELF4, STARD8, NALF2, BEX4, RBBP7, ASMTL, TSPAN7, ENOX2, ESX1, ACSL4, MAOB, KLHL34, BRWD3, ZDHHC9, RRAGB
Column: 13072_2021_386_MOESM3_ESM.xlsx-Chimp_WGBS-Unnamed_4

Genes (238): VMA21, GPKOW, ZFX, AMMECR1, ARX, FAM156A, HDX, SLC9A6, BCOR, PIGA, GPR101, MAOA, PLXNA3, AFF2, BCORL1, ZRSR2, UTP14A, TSC22D3, GRIA3, SYP, INTS6L, GPC4, CDKL5, NAA10, SNX12, KDM6A, LONRF3, PRPS2, MBNL3, ARHGEF9, UBQLN2, TBL1X, DUSP9, RNF128, RLIM, DOCK11, CDK16, ATP7A, POLA1, RPS4X, GPRASP3, PGK1, DDX3X, ZC3H12B, OPHN1, MAGEE1, NONO, KDM5C, CCDC160, TMEM164, SUV39H1, MAMLD1, AIFM1, MSN, HTATSF1, HUWE1, TSPYL2, PDK3, PNCK, POU3F4, NR0B1, USP9X, ATP6AP2, SMS, PRRG1, RTL5, PHKA2, NRK, PRAF2, F8A1, MSL3, TAF1, MORC4, CSTF2, RAB9A, PRPS1, BEX2, LRCH2, IL1RAPL2, PABIR2, FGF13, ACOT9, SHROOM2, RPL36A, FLNA, DKC1, MECP2, TXLNG, PIM2, HPRT1, EIF1AX, AMER1, SLC35A2, GPC3, RPS6KA6, OCRL, GNL3L, YIPF6, PRKX, PRDX4, SLITRK4, STARD8, HDAC6, GEMIN8, TSPAN6, CUL4B, ZIC3, RAB39B, LANCL3, PHF8, ADGRG2, C1GALT1C1, ZXDA, PGRMC1, UBL4A, SYAP1, MPP1, IL13RA1, UBE2A, SLC9A7, RPGR, GABRE, EFNB1, MAGEE2, NALF2, RPS6KA3, HS6ST2, KCNE5, TBC1D25, FAM50A, RAP2C, MAGED2, PDZD4, SLC6A8, SAT1, ABCB7, MID1, FGD1, KLHL15, RAI2, BEX1, MAGT1, ZDHHC15, FHL1, LAS1L, ERCC6L, AP1S2, CENPI, ATRX, TCEANC, GABRQ, HCFC1, KLF8, SOX3, HMGN5, DLG3, XK, MID2, ZBTB33, NKAP, GPM6B, ZMAT1, NHSL2, PHKA1, ACSL4, SLC25A43, RRAGB, DCAF12L1, CITED1, EBP, OTUD6A, USP11, IQSEC2, PABPC5, ARAF, ELF4, ZMYM3, PDHA1, REPS2, APLN, GPR143, CHST7, BEX4, TAF9B, ATP2B3, FAM199X, UPRT, USP51, ESX1, MAP3K15, PLP2, FGF16, WDR44, SLC25A53, RS1, SHROOM4, SLC25A5, RPL39, HTR2C, SH3KBP1, ATP11C, CNKSR2, MED12, DCAF12L2, GPR50, ZXDB, SOWAHD, TEX11, ARHGAP6, UPF3B, TRO, RBBP7, MAGED1, PRRG3, KLHL13, TSR2, EMD, NUDT11, RBMX2, CASK, PJA1, TAB3, NHS, MID1IP1, XIAP, TMEM47, CHIC1, FOXO4, IRS4, IDS, OTUD5, TAF7L, MTMR1, NUDT10, HMGB3, SPIN4, ALG13, MMGT1
Column: 13072_2021_386_MOESM3_ESM.xlsx-Mouse_WGBS-gene

Paper: PMC7890635 (part 1 of 2)
